Paper: PMC8059806 (part 46 of 52)
Gene lists read by software from the paper's tables and supplementary files (Rummagene). Names were converted to human gene symbols, whatever the organism studied; row order is not kept.

Column: pone.0249406.s001.xlsx-2885-Unnamed_2
Genes (1414): ABAT, ABCA3, ABCB8, ABCD1, ABCF2, ABCG1, ABCG4, ABHD12, ABHD8, ABR, ABTB1, ACAP1, ACER1, ACO1, ACO2, ACP2, ACSL5, ACSS1, ACTN1, ACTR3B, ADAT1, ADD2, ADGRB1, ADGRD1, ADORA1, ADPRHL1, ADRM1, AFMID, AGK, AGPAT1, AGRN, AGXT, AHCYL2, AIP, AK1, AK5, AKAP10, AKAP3, AKAP4, AKAP6, AKR1B1, AKT1S1, ALDH18A1, ALDH1L1, ALDH3A1, ALDH4A1, ALDH5A1, ALG12, ALKBH2, ALKBH4, ALPL, ANGEL1, ANGPTL2, ANGPTL4, ANKRD10, ANKRD13A, ANKRD39, ANKRD40, ANKRD54, ANKS1A, ANP32A, ANXA11, ANXA2, ANXA5, AP1B1, AP2A2, AP3M2, APBA2, APBB1, APOA4, APOL3, APOLD1, AQP2, AQP4, ARHGAP1, ARHGAP24, ARHGDIA, ARHGEF10L, ARHGEF16, ARHGEF4, ARHGEF7, ARL2, ARMC7, ARPC1A, ARPC5L, ARPP21, ARSB, ARVCF, ASAP1, ASCL2, ASH1L, ASIC1, ATE1, ATF7, ATG13, ATG14, ATG4B, ATG9A, ATN1, ATOH8, ATP13A1, ATP13A2, ATP1A2, ATP1B2, ATP2A3, ATP6V0A1, ATP6V0C, ATP6V0E2, ATP6V1B1, ATP6V1B2, ATP6V1E1, ATP8B2, ATP8B3, ATXN7L1, ATXN7L3, AURKA, AXIN1, AXIN2, B3GAT1, B3GAT3, B4GALNT1, B4GALNT4, B4GALT2, B4GALT5, BABAM2, BAIAP2, BAIAP2L2, BAZ1B, BCAM, BCAS4, BCAT2, BCL2L1, BCL2L2, BCO1, BET1L, BGN, BOK, BORCS8, BPNT2, BRD3, BRF1, BRPF1, BTBD19, BTD, C1QTNF1, C1QTNF6, C1orf35, C2, CA5B, CABIN1, CABYR, CACNG1, CACYBP, CALCOCO1, CALML5, CAMK2G, CAMK2N2, CAMKV, CAMSAP1, CAPN2, CARMIL3, CARNS1, CARS1, CASKIN2, CASR, CAVIN1, CAVIN3, CBR4, CBX6, CCDC102A, CCDC106, CCDC116, CCDC183, CCDC32, CCDC69, CCDC97, CCDC9B, CCL17, CCL24, CCL3, CCND3, CCR7, CD14, CD151, CD47, CD72, CD79A, CD82, CD83, CD99L2, CDC25B, CDC42BPB, CDC42EP1, CDCA7L, CDH15, CDK18, CDK2AP1, CDO1, CDYL, CEACAM19, CELF2, CELF3, CELSR2, CEP104, CEP112, CES4A, CFAP100, CFAP276, CFAP74, CHAC1, CHCHD6, CHD4, CHEK1, CHERP, CHMP6, CHMP7, CHPF, CHST13, CIAPIN1, CIITA, CIPC, CIRBP, CIT, CITED4, CIZ1, CKM, CLDN12, CLDN15, CLDN19, CLDN3, CLDN5, CLEC11A, CLEC1B, CLIC3, CMPK2, CMTM4, CMTM7, CNDP2, CNFN, CNGB1, CNKSR1, CNKSR3, CNNM2, CNNM4, CNOT12, CNOT3, CNTNAP1, COIL, COL6A1, COL6A3, COL7A1, COL8A1, COLGALT1, COLQ, COPS7A, COPS8, CORO1B, CORO6, COTL1, COX6B2, COXFA4L2, CPLANE2, CPLX2, CPNE9, CRABP2, CREB3L2, CREB3L3, CREBZF, CRKL, CRYBB1, CRYBB3, CSDC2, CSF1R, CSGALNACT1, CSK, CSMD1, CSNK1D, CSNK1G2, CSRP1, CTCFL, CTDSP1, CTDSPL, CTNNBIP1, CTNND1, CTNS, CTSB, CTSD, CTSW, CTTN, CTU1, CUEDC1, CUEDC2, CUX2, CX3CR1, CYB561, CYB5R3, CYREN, CYSTM1, CYTH3, D2HGDH, DAGLB, DAPK3, DBNDD1, DCAF15, DCAF7, DDA1, DDX19A, DDX19B, DDX24, DDX31, DDX39B, DDX41, DDX6, DECR2, DELE1, DEPDC5, DERL2, DERL3, DES, DET1, DEXI, DGKD, DHCR7, DHRS12, DHX32, DHX35, DHX8, DIS3L2, DKK3, DLG5, DLGAP3, DLX1, DLX3, DNAJA1, DNAJB1, DNAJB13, DNAJC27, DNAJC30, DNAJC5, DNALI1, DNASE1L2, DNM2, DOK2, DOLPP1, DPF1, DPH3, DPP9, DPYSL5, DRC4, DRD2, DRG2, DRGX, DTNA, DTX1, DUSP3, DUSP7, DVL3, DYM, DYNLL2, ECEL1, EDEM2, EDF1, EEF1A2, EEF1E1, EEF2, EEFSEC, EFHD1, EFHD2, EFNA2, EFNB2, EGLN2, EGLN3, EGR4, EHBP1L1, EHD2, EHMT1, EIF2AK1, EIF3B, EIF4EBP2, EIF5, ELMO2, ELMO3, ELOF1, EMC10, EMG1, EMID1, EMILIN2, EMX1, ENTPD2, EPHB2, EPHX1, EPM2A, EPN1, EPN3, ERAL1, ERGIC1, ERI3, ESPN, ESRRA, ESRRB, ESS2, ETS2, EVA1B, EVC, EXOC3, EXOC3L4, EXTL1, EYA2, F8, FAAH, FADS2, FADS6, FAF2, FAM131A, FAM168B, FAM234A, FAM78A, FASN, FBH1, FBLN2, FBRS, FBXL14, FBXL16, FBXO10, FBXO36, FCN2, FECH, FEM1A, FEN1, FGD2, FGFR2, FGFR3, FGR, FHIP1A, FIZ1, FKBP4, FLNB, FMNL3, FNDC5, FOSB, FOSL2, FOXC2, FOXJ1, FOXJ2, FOXN3, FOXO4, FOXRED1, FRMD4B, FRMD6, FSCN1, FSTL3, FXYD6, FYN, FZD7, GAD1, GAL3ST1, GALE, GALNT15, GALNT16, GALNT17, GALNT18, GALNT2, GALNT9, GARRE1, GAS6, GAS7, GATA2, GATA4, GATD1, GATD3, GBGT1, GDAP1L1, GDPD5, GET3, GFRA2, GGA1, GGT5, GGT6, GHDC, GIGYF2, GIPC1, GLCE, GNAI2, GNAL, GNB1, GNG3, GNG7, GOLGA7B, GON4L, GPAM, GPATCH3, GPC1, GPR17, GPR37L1, GPRC5C, GPS1, GPT2, GPX2, GRAMD1A, GRAP, GRB7, GRID1, GRIN1, GRINA, GRK1, GRK2, GRSF1, GSDMC, GSS, GSTM1, GTF2H5, GTF3A, GTF3C1, GTF3C5, GTPBP1, GUCY2F, GYS1, H1-3, H1-4, H2AJ, H2AX, H2BC21, HAMP, HAND1, HAPLN2, HAPLN3, HCLS1, HDAC7, HDGFL1, HEPACAM, HES6, HEXA, HEYL, HIF3A, HIGD2A, HIPK4, HIRA, HK1, HLX, HMGA1, HMOX2, HNF1B, HOMER3, HOXA3, HOXB9, HPCAL1, HPD, HR, HSPA12B, HSPA4, HSPB1, HSPB6, HSPB8, HSPBP1, HSPG2, HTRA3, HTT, ICAM5, IFFO1, IFI27, IFI6, IFITM5, IFT140, IGBP1, IGF2, IKBKB, IL1RN, IL20RB, IL22RA1, IL4R, IL6R, ILDR2, IMP3, ING4, INPP5K, INPPL1, INTS3, IRAK1, ISL2, ISY1, ITFG2, ITGA3, ITGB4, ITM2C, ITPKC, ITPR3, IZUMO4, JAG1, JCAD, JOSD1, JOSD2, JUNB, JUP, KAT2A, KAT5, KATNIP, KCNAB3, KCNC4, KCNJ10, KCNJ12, KCNN4, KCTD10, KCTD13, KCTD15, KCTD17, KCTD5, KDM2A, KDM6B, KHK, KIAA0930, KIF17, KIF3C, KLC2, KLF15, KLF6, KLF8, KLHL18, KLHL25, KLK5, KRT14, KRT32, KRT71, KRT80, KRT81, L1CAM, LARS2, LASP1, LAT, LAT2, LBH, LBX1, LCK, LDLR, LEMD2, LENG8, LFNG, LGI4, LHFPL2, LHPP, LHX2, LHX5, LIMD2, LIMK2, LIMS2, LIX1, LLGL1, LLGL2, LMAN2L, LMBR1, LMO1, LMOD1, LOXL1, LPCAT3, LPCAT4, LPIN3, LPO, LRATD1, LRATD2, LRFN3, LRRC47, LRRC71, LRRFIP2, LSP1, LSS, LTA, LTBP3, LY6H, MAB21L4, MACROH2A1, MAD1L1, MADD, MAF1, MAGED4B, MAGIX, MAL2, MAP1S, MAP2K4, MAP2K5, MAP3K10, MAP3K11, MAP3K4, MAP4, MAP4K2, MAPK1, MAPK12, MAPK14, MAPK3, MAPK8IP1, MAPK8IP3, MAPRE3, MARCHF2, MARCHF8, MARK2, MARVELD1, MBOAT1, MBOAT7, MBP, MCAT, MCC, MCM2, MCRS1, MDGA1, MED15, MED19, MED26, MED9, MEF2D, MEIS3, MEN1, METAP1, MFAP2, MFAP3, MFAP4, MFGE8, MFRP, MGRN1, MICALL1, MID1IP1, MIF, MIGA2, MINDY4, MINK1, MKNK2, MLPH, MLST8, MLX, MMP15, MMP17, MOB2, MOB3A, MOB3B, MOCS3, MOK, MPP1, MPP2, MPRIP, MPZ, MPZL1, MRFAP1, MRGPRF, MRO, MRPL12, MRPL14, MRPL53, MRPS34, MRPS9, MRTO4, MSLN, MSN, MSRB2, MTA1, MTHFR, MTMR1, MTMR3, MTUS2, MUC1, MUL1, MVK, MXD4, MYADM, MYMK, MYO10, MYO19, MYO1C, MYO1D, MYO1F, MYOD1, NAA50, NAA60, NABP2, NACC1, NADSYN1, NAGPA, NAIF1, NANOS3, NAT14, NAT9, NAV1, NCAN, NCDN, NCF1, NCF2, NCKIPSD, NCLN, NCOR1, NCS1, NDEL1, NDRG1, NDST1, NDUFA3, NDUFA8, NDUFAF6, NDUFS6, NECAB2, NECAB3, NEDD4L, NEK6, NFIC, NFYC, NGFR, NGRN, NHERF2, NHERF4, NISCH, NKAPL, NKIRAS1, NKX2-5, NLGN2, NLRP5, NME3, NMNAT2, NMT2, NOC2L, NOL4L, NONO, NOSIP, NPEPL1, NPTX1, NPTX2, NR1H2, NRBP1, NRM, NRSN2, NRTN, NRXN2, NSG2, NT5DC2, NT5M, NTNG2, NUDT16L1, NUMA1, NUP210, ODAD3, OGFOD1, ORMDL3, OSBP2, OSR1, OTUB1, OTULIN, OVOL1, P2RX3, P3H3, PACSIN1, PACSIN2, PADI1, PAEP, PAMR1, PANX2, PAPOLG, PAQR8, PARP10, PC, PCDHA13, PCDHGC3, PCGF5, PCIF1, PCSK1N, PCYT1B, PDAP1, PDE1B, PDE6G, PDK2, PDLIM4, PDXP, PEX6, PFKFB3, PFKL, PGGHG, PGPEP1, PGS1, PHC2, PHF12, PHF13, PHF19, PHKG2, PHLDA1, PHLDB1, PHOSPHO1, PHRF1, PHYHIP, PI4K2A, PIGQ, PIGR, PIGT, PIK3IP1, PIK3R2, PIK3R6, PIP5K1A, PIP5K1C, PITPNB, PITX3, PKDCC, PKIG, PKLR, PKN3, PLA2G2F, PLA2G4D, PLBD2, PLCB3, PLCG2, PLD4, PLEKHA1, PLEKHF2, PLEKHH1, PLEKHO2, PLPP7, PLPPR2, PLXNB2, PLXND1, PMF1, PMM1, PMM2, PMP22, PNCK, PNKD, PNMT, PNPLA1, PNPLA2, POFUT2, POFUT3, POLR1A, POLR2J, POLR2L, PORCN, POU2AF1, POU6F2, PPFIA4, PPIB, PPIL2, PPP1R12C, PPP1R18, PPP1R37, PPP1R7, PPP1R8, PPP2R1A, PPP2R5C, PPP5C, PPP6R1, PPP6R3, PPT2, PRELP, PRKAB1, PRKAR1B, PRKCA, PRKCD, PRKCG, PRMT2, PRMT2IP, PRRC2B, PRRT1, PSAPL1, PSMD5, PTBP1, PTCH2, PTDSS1, PTK2, PTK7, PTMA, PTOV1, PTP4A3, PTPA, PTPN5, PTPN7, PTPRF, PTPRN, PTTG1IP, PUM1, PXDC1, QSOX1, R3HDM4, RAB11B, RAB11FIP3, RAB15, RAB22A, RAB29, RAB35, RAB36, RAB3A, RAB40B, RAB5C, RAB7A, RAB7B, RAB8A, RABEP2, RABGAP1, RABL2B, RAD23A, RAD9A, RAD9B, RADIL, RAI1, RALB, RALBP1, RANBP10, RANBP3, RANGAP1, RAP2A, RAP2B, RAPGEF2, RAPSN, RARG, RASL10A, RASSF5, RAVER1, RBM28, RBMS2, RBP1, RBP4, RBP5, RBPMS2, RBX1, RCBTB1, RCC1L, RCVRN, RECQL5, REEP2, REEP6, RELT, REM2, RETREG2, REXO1, RFK, RFX1, RGP1, RHEB, RHOB, RHOD, RIOK3, RIPK4, RMND1, RNASEH1, RNF114, RNF122, RNF126, RNF166, RNF207, RNF220, RNF44, RPA1, RPL22L1, RPRD1B, RPRML, RPS6KA2, RPS6KA4, RPUSD1, RRM2, RRP36, RTL8C, RUVBL2, RXRA, S100A16, SAG, SAP30BP, SARS2, SART1, SBF1, SBNO2, SCAMP4, SCAMP5, SCN1B, SCN2B, SCN4B, SCO1, SCRN1, SCUBE1, SDC1, SDF4, SDHAF2, SDR9C7, SEC14L1, SEC61A2, SELENON, SEMA4F, SEMA6A, SEPTIN1, SEPTIN12, SEPTIN3, SEPTIN6, SERINC2, SERPINA12, SERPINB2, SEZ6, SFN, SFRP2, SFXN1, SFXN2, SGSM1, SGSM2, SH2B2, SH3BP4, SH3GLB2, SHF, SHKBP1, SHMT2, SIK2, SIPA1L1, SIRPA, SIVA1, SIX6, SLA, SLC12A4, SLC12A5, SLC15A4, SLC16A13, SLC16A6, SLC19A1, SLC20A2, SLC22A23, SLC22A3, SLC24A4, SLC25A22, SLC25A25, SLC25A44, SLC27A1, SLC2A6, SLC31A2, SLC35E1, SLC38A12, SLC39A13, SLC39A4, SLC39A7, SLC43A2, SLC43A3, SLC44A4, SLC48A1, SLC52A3, SLC6A1, SLC6A13, SLC6A9, SLC9A1, SLC9A2, SLC9A9, SLIT3, SMAP2, SMARCB1, SMG5, SMIM1, SNAI1, SNAPC4, SNCB, SNU13, SNX11, SNX17, SNX19, SOBP, SORBS2, SORL1, SOX10, SP2, SPATA13, SPATA2, SPATA2L, SPECC1L, SPEN, SPG21, SPI1, SPN, SPOCK2, SPRY1, SPSB1, SPSB3, SPTB, SPTBN1, SPTBN5, SQSTM1, SRD5A1, SRF, SRP68, SSR1, SSR3, SSRP1, ST14, ST3GAL1, ST6GAL2, STAC3, STAM, STARD3, STAT3, STIM1, STK11IP, STK16, STK24, STK25, STK38, STK40, STMN3, STPG1, STRADA, STX1A, STXBP1, SUCLG1, SUGP1, SUMO1, SUPT16H, SUPT4H1, SURF2, SUSD4, SV2A, SYNGR2, SYNGR3, SYNRG, SYT5, TACC1, TAF4, TAGLN, TAPBP, TAPBPL, TARS2, TAX1BP3, TBC1D10C, TBC1D14, TBC1D17, TBC1D22A, TBC1D5, TCAF1, TCEANC2, TCF20, TCF7L2, TCN2, TCP11, TCTA, TDG, TEAD3, TEKT5, TEN1, TENT4A, TFAP2A, TFE3, TFF3, TGFBRAP1, TGM2, TH, THRA, THY1, TIMM22, TINAGL1, TIPIN, TLE3, TLK2, TLNRD1, TM4SF5, TM9SF2, TMBIM1, TMC8, TMCC2, TMEM120A, TMEM134, TMEM138, TMEM145, TMEM158, TMEM163, TMEM176A, TMEM184A, TMEM184B, TMEM185A, TMEM222, TMEM229B, TMEM231, TMEM250, TMEM38A, TMEM43, TMEM59L, TMEM63B, TMEM94, TMPRSS2, TMT1B, TMUB1, TNFAIP1, TNFRSF1A, TNK2, TNNI1, TNPO3, TNRC6C, TNS2, TNS4, TOB2, TOLLIP, TOMM34, TOMM40, TOX2, TP53I13, TPI1, TPPP3, TRABD, TRAIP, TRAM2, TRAPPC10, TRAPPC12, TRAPPC9, TRARG1, TRIB1, TRIM29, TRIM54, TRIM9, TRIP6, TRMT2A, TRMT61A, TRPV4, TRRAP, TSC22D1, TSEN34, TSPAN14, TSPAN15, TSPAN33, TSPAN4, TSPAN7, TSPAN9, TSPYL1, TSPYL2, TSSC4, TTC1, TTC3, TTC7B, TTL, TTLL12, TTYH1, TTYH3, TUBB4A, TUBG1, TUBGCP6, TUSC1, TWIST2, TXN2, UAP1L1, UBAC2, UBE2E2, UBE2F, UBE2L3, UBE2O, UBE3C, UBE3D, UBLCP1, UBTD1, UCK1, UCN3, UFD1, UHRF1, UNC13D, UNC5A, UNC93B1, UNK, UPB1, UPK3B, UPP2, UROC1, UROS, USP20, USP30, USP5, VAMP1, VARS2, VAT1, VAV2, VCL, VGLL4, VILL, VIPAS39, VIPR1, VMA22, VMP1, VPS26B, VPS26C, VPS4A, VPS53, VRK3, VSTM2L, VWA1, VWA3B, WASF2, WDFY3, WDR1, WDR45B, WHR1, WLS, WNK1, WNT11, WSB2, WSCD1, WTIP, XPO4, XRCC3, XRCC6, YPEL1, YPEL3, YWHAE, YWHAH, ZAP70, ZAR1, ZC3H12A, ZC3H18, ZCCHC24, ZDHHC1, ZDHHC14, ZFAND2A, ZFAND3, ZFAND4, ZFP3, ZFP36, ZFYVE27, ZMAT4, ZMAT5, ZMIZ2, ZMYND8, ZNF346, ZNF362, ZNF385A, ZNF408, ZNF526, ZNF527, ZNF653, ZNF771, ZNRF1, ZWINT, ZYX

Column: pone.0249406.s001.xlsx-2895-Unnamed_1
Genes (2469): AACS, AAMP, AARS1, ABAT, ABCA3, ABCA4, ABCB8, ABCC5, ABCD1, ABCG1, ABHD5, ABHD6, ABHD8, ABR, ABT1, ACAA1, ACAD8, ACAD9, ACADS, ACBD3, ACBD7, ACER3, ACO1, ACP3, ACSS1, ACTA1, ACTB, ACTR1A, ACVRL1, ACY1, ACYP1, ADAM19, ADAM8, ADAMTS1, ADAMTS2, ADAMTSL2, ADAT1, ADCY6, ADCY7, ADD2, ADGB, ADGRB1, ADGRL2, ADORA1, ADORA3, ADPGK, ADPRM, ADPRS, ADRB3, ADRM1, AEBP2, AFF1, AFG1L, AGK, AGPAT5, AGRN, AHCYL2, AHSG, AIF1L, AIFM1, AK3, AK5, AKAP1, AKAP10, AKAP13, AKAP4, AKAP8, AKIRIN1, AKT3, ALDH4A1, ALDH5A1, ALDH8A1, ALDOC, ALG11, ALG12, ALG2, ALKBH2, ALOX12, ALPI, ALPK3, AMIGO1, AMN1, AMOTL1, AMPD2, ANGEL2, ANGPTL2, ANGPTL6, ANGPTL7, ANHX, ANK3, ANKFY1, ANKH, ANKIB1, ANKMY2, ANKRD1, ANKRD13A, ANKRD16, ANKRD39, ANKRD49, ANKRD54, ANKRD55, ANKS3, ANO10, ANO4, ANP32A, ANTXR2, ANXA8, AOC3, AP1B1, AP1G2, AP3M1, AP3M2, AP3S2, APC, APLF, APLP1, APLP2, APOBEC3A, APOC3, APOD, APOF, APOL3, APOLD1, AQP1, AQP3, AQP4, ARCN1, ARF1, ARFIP1, ARFIP2, ARFRP1, ARHGAP1, ARHGAP10, ARHGAP12, ARHGAP18, ARHGAP35, ARHGAP36, ARHGDIA, ARHGEF2, ARHGEF4, ARL11, ARL5B, ARL6IP5, ARMC6, ARPC1A, ARPC4, ARPP21, ARRDC1, ARRDC2, ARSB, ART1, ARVCF, ASAH1, ASAP1, ASB2, ASCC1, ASCC3, ASF1B, ASGR2, ASPA, ATF3, ATF6, ATG13, ATG14, ATG4B, ATG7, ATP1A2, ATP1B4, ATP2A2, ATP5F1D, ATP6V0A1, ATP6V0E2, ATP6V1A, ATP6V1B2, ATP6V1D, ATP6V1E1, ATP7B, ATP8B2, ATPAF2, ATPSCKMT, ATXN2L, ATXN7L3, ATXN7L3B, AURKA, AVPI1, AXIN2, AZIN1, B3GALNT2, B3GALT2, B3GLCT, B4GALNT3, B4GALT5, B4GALT7, B9D2, BABAM2, BACE2, BAG1, BAG2, BAG4, BAIAP2L2, BARD1, BAZ1B, BAZ2A, BCAT2, BCL10, BCL2, BCL2L13, BCL2L14, BCL2L2, BEST1, BET1L, BEX2, BFAR, BIRC5, BLVRA, BMP7, BNIP1, BNIP3L, BOD1L1, BORCS8, BRK1, BTC, BTD, BTG2, C14orf119, C1GALT1C1, C1QTNF1, C1QTNF3, C1QTNF6, C1orf122, C6orf89, C9, CA13, CA7, CAB39, CABP2, CABP4, CACNA1G, CACUL1, CALHM2, CAMK1D, CAMK1G, CAMK2D, CAMK2G, CANX, CAP2, CAPN5, CAPN6, CAPN8, CARD11, CARF, CARNS1, CASC3, CASK, CASKIN2, CASP9, CASQ2, CASR, CASTOR1, CAV1, CAV3, CAVIN1, CBR4, CBS, CBX6, CCDC117, CCDC120, CCDC127, CCDC137, CCDC149, CCDC180, CCDC24, CCDC3, CCDC32, CCDC43, CCDC69, CCDC77, CCDC85C, CCDC88C, CCDC91, CCDC93, CCDC97, CCL19, CCL21, CCL4, CCL5, CCN2, CCNB2, CCNB3, CCND3, CCNE2, CCNG2, CCNI, CCNL2, CCNQ, CCNY, CCR1, CCSAP, CCT3, CCZ1, CD14, CD151, CD302, CD33, CD36, CD44, CD46, CD47, CD53, CD58, CD7, CD82, CD83, CD86, CD8A, CDC25A, CDC25B, CDC42BPG, CDC42EP1, CDC42EP4, CDC42SE1, CDC42SE2, CDCA7L, CDCA8, CDH3, CDK10, CDK16, CDK20, CDK2AP2, CDK3, CDKAL1, CDKL2, CDKN1A, CDKN1B, CDKN2AIP, CDKN2D, CDS2, CDV3, CEACAM1, CEACAM19, CELA1, CELF3, CELF6, CELSR2, CEMIP2, CEND1, CENPM, CENPO, CENPW, CEP120, CEP19, CEP70, CEP85, CERS2, CERS3, CES2, CFAP73, CFAP74, CFL1, CHCHD3, CHD2, CHD4, CHERP, CHI3L1, CHIC2, CHMP3, CHMP4C, CHMP6, CHMP7, CHRNA1, CHST10, CHST2, CHTF8, CIAO1, CIAO3, CIAPIN1, CIB1, CIBAR2, CIDEC, CILK1, CILP2, CIPC, CISH, CLCC1, CLCN7, CLDN12, CLDN16, CLDN2, CLDN4, CLDN8, CLEC1A, CLEC2L, CLHC1, CLIC3, CLIP1, CLK2, CLRN3, CLSTN3, CLYBL, CMC1, CMTM3, CMTM4, CMTM6, CMTR1, CNGA2, CNIH3, CNNM2, CNNM3, CNOT2, CNOT7, CNOT9, CNP, CNPY4, CNRIP1, CNST, COG2, COL6A1, COL6A2, COL8A1, COL9A3, COLGALT1, COLQ, COMMD10, COMMD7, COMMD8, COMMD9, COPG2, COPS8, COQ10B, COQ4, COQ5, CORO2A, COX19, COX7A2L, COXFA4L2, CPEB2, CPEB4, CPLX3, CPNE2, CPNE8, CPNE9, CPS1, CPSF2, CPSF4, CPSF6, CPT1A, CPXM2, CRADD, CRCP, CREBL2, CREBZF, CRHR2, CRIPT, CRISPLD2, CRP, CRYL1, CRYZ, CS, CSDC2, CSDE1, CSF3, CSGALNACT1, CSGALNACT2, CSK, CSMD1, CSNK1D, CSNK2A2, CSRP1, CST3, CSTF1, CSTF2, CTCF, CTDSP1, CTDSPL2, CTSF, CTTN, CTTNBP2NL, CUEDC1, CUX2, CWC25, CXCL12, CXCL6, CYB561, CYB561A3, CYB5R3, CYP2C18, CYP4A11, CYP4V2, CYP7A1, CYTH3, CYTH4, D2HGDH, DAGLB, DAP, DAPK3, DAZAP2, DBH, DBN1, DBNDD1, DBX1, DCAF11, DCAF12, DCAF8, DCDC2B, DCLK1, DCLRE1A, DCP1A, DCPS, DCTPP1, DCUN1D3, DDAH1, DDIT3, DDN, DDX1, DDX11, DDX19A, DDX24, DDX28, DDX3X, DDX3Y, DDX49, DDX5, DDX55, DECR2, DERL2, DET1, DFFA, DGAT2, DGCR2, DGCR6L, DGKQ, DHCR7, DHPS, DHRS11, DHX32, DHX40, DIABLO, DIAPH2, DIRAS2, DKC1, DKK2, DKK3, DKK4, DLG3, DLL4, DLX1, DLX3, DMAC2L, DMP1, DMRTC2, DMTF1, DMTN, DNAAF1, DNAAF5, DNAH11, DNAJB1, DNAJC11, DNAJC14, DNAJC16, DNAJC18, DNAJC25, DNAL1, DNASE1, DNM2, DOCK9, DOK1, DOK4, DPF1, DPF2, DPH1, DPP6, DPT, DPY19L1, DR1, DRC4, DRD2, DSE, DSG1, DSG2, DSP, DSTYK, DTNA, DTX1, DUS1L, DUS2, DUS4L, DUSP14, DUSP18, DUSP26, DUSP3, DZIP1, E2F6, EAF1, ECE2, EDC4, EDNRA, EEF1AKMT1, EEF1AKMT3, EEF1E1, EEF2, EEIG1, EFCAB3, EFCAB6, EFHD2, EFNA1, EFNB1, EFR3A, EGR1, EIF2B1, EIF2B2, EIF4A1, EIF4G1, EIF4H, EIF5A, ELAVL4, ELF3, ELF4, ELMO1, ELMO3, ELMOD2, ELOVL1, ELP4, EMC10, EMC4, EMCN, EMD, EME1, EMID1, EMILIN1, EML4, EMX1, ENC1, ENDOD1, ENDOU, ENHO, ENPP1, ENPP4, ENSA, ENTPD5, EOGT, EPB41L4A, EPHB2, EPHX1, EPHX2, EPM2A, EPO, ERGIC1, ERLIN2, ERP44, ERRFI1, ESM1, ESRP2, ESS2, ESYT2, ETF1, ETV6, EVI5L, EXO5, EXOC3, EXOC5, EXOC6, EXOSC1, EXOSC10, EXT2, EYA2, EZH1, F2R, F2RL2, F8, FADS2, FADS3, FAM107B, FAM110A, FAM117B, FAM120C, FAM124B, FAM131A, FAM13A, FAM161B, FAM162B, FAM167A, FAM168B, FAM185A, FAM199X, FAM234A, FAM53C, FAM89A, FANCC, FANCE, FAS, FASLG, FATE1, FBF1, FBLIM1, FBP2, FBXL22, FBXO10, FBXO22, FBXO25, FBXO31, FBXO36, FBXO47, FBXO7, FBXW2, FCGR3A, FCHO2, FCRL1, FCSK, FEM1A, FEM1C, FERMT1, FGB, FGD3, FGD5, FGF2, FGF7, FHIP1A, FIBIN, FITM2, FKBP14, FKBP1A, FKBP5, FKBP8, FLNB, FMNL3, FMOD, FNBP1L, FNDC8, FNIP2, FOLH1, FOSB, FOSL2, FOXF1, FOXP1, FOXRED1, FPGT, FRMD6, FRMD8, FRZB, FSD1L, FSTL3, FTO, FUNDC2, FUT1, FUZ, FXR1, FXYD6, G3BP1, GAB3, GABBR1, GABRD, GABRE, GABRP, GADD45B, GADD45G, GADL1, GAL3ST3, GAL3ST4, GALE, GALNT1, GALNT16, GALNT17, GALNT6, GAMT, GAS7, GATA1, GATA2, GATA4, GATA5, GATAD2A, GATD3, GCK, GDAP1, GDF10, GDPD2, GDPD5, GEMIN5, GFAP, GFPT2, GFRA1, GFUS, GGA1, GGA3, GGCX, GGT5, GGT6, GHDC, GHRHR, GID8, GIGYF1, GIMAP7, GINS1, GINS3, GINS4, GJB3, GJC3, GLCE, GLDC, GLG1, GLMN, GLRX, GLRX2, GLYR1, GMEB2, GMFB, GMPR, GNAI3, GNAL, GNAT1, GNB1, GNG4, GNG7, GNPTAB, GNPTG, GNS, GOLGA5, GOLGA7B, GOLM2, GON4L, GOSR2, GPA33, GPATCH3, GPATCH4, GPC1, GPD2, GPN1, GPN2, GPR143, GPR17, GPR176, GPR62, GPR85, GPRC5A, GPX3, GPX8, GRAP, GRB10, GRHL1, GRID1, GRK4, GRK7, GRWD1, GSAP, GSKIP, GSS, GSTA3, GTF2F2, GTF2I, GTF3C5, GTPBP1, GTPBP4, GUCY2D, GUCY2F, GYPC, H1-0, H1-4, H2AC25, H3-3A, HABP2, HABP4, HACD3, HADH, HAL, HAND2, HAO2, HAPLN1, HAPLN2, HASPIN, HAUS2, HAUS7, HAVCR2, HCLS1, HDAC5, HDAC7, HDC, HDHD3, HEBP1, HECTD3, HEG1, HEMK2, HEPACAM, HEPACAM2, HEPH, HES2, HES5, HEXD, HEY2, HEYL, HGS, HINFP, HK1, HLA-DOA, HLCS, HMG20A, HMGA1, HMGCR, HMGCS2, HMGN4, HMGXB4, HMOX1, HMOX2, HNMT, HNRNPH2, HNRNPK, HOOK2, HOXA9, HOXB2, HOXB3, HOXC4, HP1BP3, HPCAL4, HR, HRAS, HSD11B2, HSDL1, HSF2BP, HSPA12B, HSPA4, HSPBP1, HSPG2, HTATIP2, HTR4, HTT, HUS1, IER3IP1, IFFO1, IFIT3, IFITM2, IFNAR2, IGFBP3, IGFBPL1, IKBKB, IKBKE, IKZF5, IL10RB, IL11RA, IL12RB1, IL1A, IL1RN, IL20RB, IL22RA1, IL27, IL2RA, IL4R, IL6, ILDR1, ILDR2, ILK, IMP4, IMPDH1, INKA2, INPP5K, INTS4, INTS7, INTS9, IPMK, IPO11, IRAG1, IRF1, IRF5, ISG20L2, ISM1, ISX, ITCH, ITFG2, ITGA2, ITGA3, ITGB2, ITGB8, ITK, ITPKC, IVD, IVNS1ABP, JAG1, JAKMIP2, JAM3, JARID2, JAZF1, JCAD, JDP2, JMJD1C, JOSD1, JPH1, JUP, KANK4, KAT5, KAT7, KATNB1, KCNA4, KCNA5, KCNE4, KCNE5, KCNH6, KCNIP2, KCNJ11, KCNJ12, KCNJ8, KCNMB1, KCNMB4, KCTD10, KCTD15, KCTD17, KCTD18, KCTD20, KCTD7, KDELR1, KDM1B, KDM4A, KHNYN, KIAA0930, KIAA1143, KIAA1549, KIF3B, KIF3C, KIR3DS1, KIT, KLC2, KLF12, KLHL18, KLHL2, KLHL20, KLHL21, KLHL27, KLHL29, KLHL33, KLHL36, KMT2A, KMT2E, KMT5B, KPNB1, KREMEN1, KRI1, KRT36, KRT40, KRT5, KRT74, KRT78, KRT80, KRT82, KRT85, KRTAP10-8, KRTAP12-2, KXD1, L1CAM, LAMA5, LAMTOR5, LARS2, LAT, LAX1, LBH, LBP, LCORL, LDB3, LDHD, LEF1, LEMD2, LENEP, LENG8, LEP, LEPROT, LETMD1, LGALS12, LGI4, LHFPL2, LHFPL4, LHX3, LIAS, LIF, LIMS2, LIN7C, LIPA, LIX1, LMTK2, LONP2, LONRF3, LPAR3, LPAR5, LRATD2, LRIF1, LRIG2, LRPAP1, LRRC20, LRRC28, LRRC3, LRRC47, LRRC58, LRRC71, LRRFIP1, LRRK1, LRRTM3, LRSAM1, LSG1, LSM12, LSM4, LSP1, LSS, LUM, LXN, LY86, LYG2, LYPD1, LYPD6B, LYPLAL1, LYRM2, LYRM4, LYSMD2, LZTS3, MAB21L1, MACO1, MACROH2A1, MADD, MAGEF1, MAGI3, MAK, MAK16, MAL2, MAN2A2, MAP1LC3B, MAP2K3, MAP2K4, MAP3K14, MAP3K5, MAP3K6, MAP3K7, MAPK12, MAPK14, MAPK8, MAPK8IP1, MAPRE3, MARCHF6, MARCKS, MARVELD1, MASP1, MASP2, MAT1A, MATCAP2, MB, MBD6, MBL2, MBNL2, MBP, MC1R, MC2R, MCAM, MCAT, MCC, MCFD2, MCHR1, MCL1, MCPH1, MCTP2, MED11, MED12, MED19, MED21, MED22, MED27, MED4, MED9, MEF2A, MEF2B, MEGF10, MEST, METAP1, METRNL, METTL1, MFAP4, MFSD2A, MFSD6, MFSD8, MGAT1, MGAT4B, MGAT5B, MGRN1, MIA3, MICALL1, MICU1, MID1IP1, MIER2, MIGA2, MINDY4, MINPP1, MIPOL1, MITF, MKNK1, MKX, MLPH, MLST8, MLX, MME, MMP11, MMP15, MMP17, MMP19, MOB3A, MOB3B, MOB4, MOCS1, MOGAT2, MON1A, MON1B, MORN4, MPND, MPRIP, MPST, MPZ, MPZL1, MRAS, MRFAP1, MRGPRF, MRM2, MROH6, MRPL18, MRPL28, MRPL38, MRPL4, MRPL52, MRPL9, MRPS11, MRPS2, MRPS21, MRPS27, MRPS34, MRTFB, MSL3, MSS51, MSX1, MTARC2, MTCH2, MTDH, MTERF4, MTF1, MTFP1, MTFR1L, MTFR2, MTG2, MTHFR, MTMR3, MTSS1, MUC15, MUC20, MUS81, MUSK, MXD3, MXI1, MXRA8, MYADML2, MYL1, MYL2, MYO18A, MYO19, MYO1C, MYO1D, MYOG, MYOM1, MYOZ3, MZT1, NAA15, NAA50, NAALADL1, NAB2, NACC1, NAIF1, NAP1L5, NAPG, NARF, NAT10, NAT14, NBEA, NCALD, NCBP1, NCDN, NCEH1, NCF2, NCK2, NCOA1, NCOA5, NDE1, NDOR1, NDRG1, NDRG4, NDST2, NDUFAF6, NDUFB9, NDUFS6, NECAB2, NECAB3, NECAP1, NECAP2, NECTIN4, NEDD1, NEDD9, NEIL1, NEK1, NEK4, NEO1, NEU3, NEURL2, NEUROD1, NFATC1, NFATC3, NFE2L1, NFIA, NFKBID, NFKBIL1, NFYA, NGFR, NHERF2, NICN1, NID1, NIFK, NIN, NINJ1, NIP7, NIPAL2, NIPSNAP2, NKIRAS1, NKIRAS2, NKRF, NKX2-3, NKX2-5, NLE1, NLGN2, NLGN3, NLRX1, NMD3, NME3, NMNAT2, NMT2, NNAT, NOD2, NOL12, NOL4, NOL6, NOS3, NOXA1, NPC1, NPC2, NPHP1, NPL, NPLOC4, NR1I2, NR2C2AP, NR2E1, NR4A1, NR4A3, NRBP1, NRIP3, NRSN1, NRSN2, NRXN2, NSDHL, NSG2, NSL1, NSMCE1, NSUN3, NSUN4, NTF3, NTNG2, NUBPL, NUDCD1, NUDCD3, NUDT13, NUDT3, NUDT4, NUDT7, NUFIP2, NUP155, NUP188, NUP210L, NUP214, NUP43, NUP54, NUP58, NUPR2, NWD1, NXN, NXT2, OAS2, OASL, OAZ2, OCIAD1, OCRL, ODF4, OGDH, OGFOD2, OMA1, OPTC, ORC2, ORC5, ORC6, ORMDL2, ORMDL3, OS9, OSBPL11, OSBPL5, OSR1, OSTC, OSTN, OTC, OTOGL, OTUB2, OTUD4, OTULIN, OXLD1, P2RX1, P2RX2, P2RY12, P2RY13, P2RY2, P3H2, P3H4, P4HA3, P4HB, PACRGL, PACSIN1, PACSIN2, PADI1, PAK5, PAK6, PALM2AKAP2, PALS1, PAN2, PAQR4, PAQR8, PARN, PARP11, PARP12, PARP16, PATL1, PATZ1, PAXBP1, PBX4, PCBP4, PCGF2, PCIF1, PCMTD2, PCNA, PCSK7, PCYT2, PDAP1, PDE10A, PDE1B, PDE4DIP, PDE6G, PDE8B, PDGFA, PDGFB, PDGFRA, PDHA1, PDLIM5, PDRG1, PDXDC1, PDXP, PDYN, PDZD9, PEA15, PEBP1, PEF1, PELI1, PEX11B, PEX14, PEX26, PFKFB2, PFKFB3, PFKFB4, PGAM5, PGAP3, PGAP4, PGK1, PGM5, PGPEP1, PHACTR1, PHACTR4, PHC1, PHC2, PHETA2, PHF11, PHF2, PHF20, PHF20L1, PHF5A, PHF7, PHKB, PHOSPHO1, PHPT1, PHYHIP, PI4K2A, PIEZO2, PIGS, PIGU, PIK3IP1, PIK3R4, PIM3, PINK1, PIP5K1A, PISD, PITPNA, PKD2L1, PKIG, PKP3, PLA2G12A, PLA2G15, PLA2G2A, PLA2G2F, PLA2R1, PLAT, PLAUR, PLCB3, PLCG1, PLD6, PLEKHA8, PLEKHB1, PLEKHF2, PLEKHG4, PLEKHG5, PLEKHM1, PLIN1, PLOD1, PLP1, PLP2, PLPP6, PLXDC1, PLXNA4, PLXNB2, PM20D1, PMF1, PMM2, PMPCA, PNKD, PNMA2, PNMA8A, PNN, PNPLA7, PNPO, PNRC2, POFUT2, POGK, POGLUT1, POGLUT3, POGZ, POLA2, POLD3, POLDIP3, POLG, POLL, POLR1A, POLR1B, POLR1D, POLR2C, POLR3A, POLR3B, POLR3E, POLR3F, POLR3GL, POLR3H, POLR3K, POMK, POMT1, PON3, POP5, POU2AF1, PPARGC1A, PPFIA2, PPIE, PPIP5K1, PPM1A, PPM1G, PPM1K, PPM1M, PPM1N, PPP1R11, PPP1R13L, PPP1R16B, PPP1R1B, PPP1R8, PPP2R5C, PPP2R5D, PPP3CA, PPP3R1, PPP6C, PPT1, PRDM6, PRDX6, PRELID1, PRELID2, PRELP, PREPL, PRKAB1, PRKACB, PRKAG3, PRKCQ, PRKN, PRP4K, PRPF38A, PRPF39, PRPF4, PRPF8, PRPH2, PRPS1, PRR13, PRR15L, PRRC2B, PRSS8, PRUNE1, PRUNE2, PSAPL1, PSAT1, PSD, PSEN1, PSEN2, PSMC6, PSMD13, PSMD2, PSME4, PSMG1, PSMG4, PSTPIP1, PSTPIP2, PTAFR, PTCD2, PTCD3, PTCH1, PTCH2, PTER, PTGDR, PTGER4, PTGES2, PTGES3, PTGIS, PTP4A2, PTP4A3, PTPN12, PTPN14, PTPN5, PTPN9, PTPRK, PTTG1IP, PUS7, PYCR1, PYCR2, PYGO2, PYM1, QDPR, QPCTL, RAB11B, RAB15, RAB19, RAB22A, RAB24, RAB26, RAB28, RAB35, RAB36, RAB37, RAB3GAP1, RAB3GAP2, RAB3IL1, RAB40C, RAB5C, RAB6A, RAB6B, RAB7A, RAB7B, RAB8A, RAB8B, RABGAP1, RABGAP1L, RABGGTA, RAC2, RAD21, RAD23B, RAD51D, RAD52, RAD9B, RADIL, RAE1, RAF1, RAI14, RALGAPA1, RALGAPB, RALY, RANBP10, RANBP3, RANGAP1, RAP2A, RAP2B, RAP2C, RARG, RASA1, RASD2, RASGEF1B, RASGEF1C, RASL10A, RAVER1, RAX2, RB1CC1, RBBP4, RBFA, RBFOX3, RBL2, RBM14, RBM17, RBM4, RBP5, RCC1L, RCC2, RCN1, RDX, RECQL5, REEP1, REEP2, REEP3, REEP4, REEP6, RELT, RER1, RERG, RETSAT, RFC5, RFT1, RFX1, RFX2, RFX7, RFXANK, RFXAP, RGP1, RGR, RGS14, RGS16, RGS19, RHBDD1, RHBDD2, RHOU, RICTOR, RILPL2, RIMS2, RIN1, RIN2, RIOK3, RIPK3, RIPK4, RIT1, RMDN3, RMND1, RMND5A, RMND5B, RNASE4, RNASEH1, RNASET2, RND2, RNF11, RNF114, RNF121, RNF123, RNF126, RNF128, RNF144B, RNF145, RNF166, RNF185, RNF216, RNF4, RNF44, RNPEP, RNPS1, ROGDI, RP2, RPAP2, RPAP3, RPH3A, RPL21, RPL35, RPRD1A, RPRD1B, RPRM, RPS6KL1, RPUSD1, RPUSD4, RRAD, RRBP1, RRP12, RRP36, RSL24D1, RSPO1, RSPO3, RSPRY1, RTF1, RTKN, RUNDC3A, RUNDC3B, RUVBL1, RXRB, S100A5, S100B, S1PR1, S1PR2, S1PR3, S1PR5, SAA1, SACM1L, SALL2, SAMD12, SAMM50, SAP18, SARM1, SARNP, SARS2, SART3, SASH3, SCAMP2, SCAMP5, SCARA5, SCARB2, SCD5, SCFD2, SCLT1, SCML4, SCN4B, SCN5A, SCNM1, SCO1, SCOC, SCRN1, SCYL3, SDC1, SDC4, SDHAF2, SDHC, SDR39U1, SDS, SEC13, SEC16B, SEC22C, SEC24C, SEC31B, SECISBP2, SECTM1, SEH1L, SELENOI, SELENON, SELENOW, SEMA4A, SEMA4D, SEMA4F, SEMA6A, SEMA6D, SEPTIN3, SEPTIN6, SERAC1, SERINC5, SERPINB6, SERPIND1, SERPINE1, SERTAD3, SERTAD4, SESN1, SETD6, SETD9, SEZ6, SF1, SF3B1, SFN, SFRP1, SFSWAP, SFT2D2, SFXN2, SGCB, SGCG, SGK3, SGPL1, SGTA, SH2D2A, SH2D4A, SH3BGRL3, SH3GL1, SHC1, SHD, SHISA5, SHLD2, SIGIRR, SIGMAR1, SIK2, SIKE1, SIPA1L2, SIRAL2, SIRPA, SIRT1, SIRT4, SIRT5, SIRT7, SIX3, SKA3, SKAP2, SKP1, SLA, SLA2, SLAMF7, SLBP, SLC11A2, SLC13A2, SLC13A4, SLC14A1, SLC15A3, SLC15A4, SLC16A1, SLC16A3, SLC16A5, SLC16A6, SLC17A7, SLC17A9, SLC19A1, SLC1A4, SLC22A7, SLC25A11, SLC25A19, SLC25A24, SLC25A25, SLC25A29, SLC25A34, SLC25A38, SLC25A44, SLC27A1, SLC27A4, SLC2A1, SLC2A2, SLC2A3, SLC2A8, SLC30A3, SLC35A1, SLC35A4, SLC35B2, SLC35E1, SLC35E2B, SLC35F5, SLC35H1, SLC37A1, SLC37A3, SLC37A4, SLC38A10, SLC38A12, SLC38A3, SLC38A7, SLC39A13, SLC39A14, SLC39A9, SLC43A3, SLC45A1, SLC46A1, SLC48A1, SLC49A3, SLC52A1, SLC5A6, SLC60A1, SLC6A20, SLC6A9, SLC7A6, SLC8B1, SLCO1A2, SLCO2B1, SLMAP, SLURP1, SMAD5, SMAD9, SMAGP, SMARCC1, SMG5, SMG7, SMG9, SMO, SMPDL3B, SMTNL2, SMURF2, SMYD1, SNAP23, SNAP25, SNAPIN, SNCA, SNCAIP, SNCB, SNN, SNU13, SNX10, SNX11, SNX12, SNX18, SNX19, SNX5, SORBS3, SORL1, SOSTDC1, SOX10, SOX6, SP1, SP140L, SPAG11B, SPATA2, SPATA2L, SPATS2, SPEF1, SPG21, SPI1, SPIN1, SPINK5, SPMIP8, SPNS3, SPOCK2, SPON1, SPOP, SPRED1, SPRY1, SPRYD4, SPSB1, SPSB4, SPTBN1, SPTBN5, SQSTM1, SRP68, SRPX2, SRSF2, SRSF6, SRSF7, SRSF9, SS18, SSPN, ST13, ST3GAL3, ST3GAL6, ST6GAL2, ST6GALNAC2, ST7, ST8SIA4, STAC, STAG3, STAR, STARD3, STAT2, STAT3, STING1, STK3, STK36, STK38, STK38L, STK40, STMN3, STMN4, STN1, STON1, STPG1, STRAP, STRN3, STT3B, STX18, STX1A, STX1B, STX4, STX6, STX7, STXBP4, STXBP6, SULF2, SULT4A1, SUMF2, SUMO3, SUPT16H, SUPT4H1, SUPT6H, SUPT7L, SUPV3L1, SURF2, SUSD2, SUSD4, SUV39H1, SV2A, SVIL, SVOP, SWAP70, SYCP3, SYK, SYNDIG1L, SYNE2, SYNGR3, SYNJ1, SYT11, SYT13, TACR2, TAF11, TAF8, TANGO6, TAPBPL, TARDBP, TAT, TBC1D1, TBC1D14, TBC1D16, TBC1D7, TBL1XR1, TBL2, TBX18, TBX19, TCAF2, TCF12, TCF23, TCF3, TCF7, TCHHL1, TCHP, TCIRG1, TCL1B, TCP11, TCP11L2, TCTA, TDG, TENT5B, TERF2IP, TEX261, TEX35, TFB1M, TFCP2L1, TFDP2, TFE3, TFEC, TFF3, TGFB3, TGFBI, TGFBR2, TGFBRAP1, TGM2, TGM3, TGM5, TGOLN2, THBD, THEM6, THSD1, THSD4, THTPA, THY1, TIFA, TIGAR, TIMM22, TIMM44, TIMM8A, TIMM8B, TIMM9, TIMP4, TIPE1, TJAP1, TK1, TKFC, TKTL1, TKTL2, TLCD5, TLE3, TLK2, TLR10, TLR2, TM6SF2, TM7SF3, TM9SF2, TM9SF4, TMBIM1, TMBIM6, TMC6, TMC7, TMC8, TMCC2, TMED10, TMED3, TMED4, TMED9, TMEM106A, TMEM106C, TMEM107, TMEM11, TMEM115, TMEM129, TMEM138, TMEM150A, TMEM167B, TMEM170A, TMEM177, TMEM184B, TMEM216, TMEM218, TMEM222, TMEM229B, TMEM231, TMEM234, TMEM250, TMEM278, TMEM35A, TMEM41A, TMEM42, TMEM44, TMEM50A, TMEM52, TMEM62, TMEM63A, TMEM86A, TMEM8B, TMEM92, TMEM97, TMLHE, TMOD1, TMOD2, TMPRSS2, TMPRSS4, TMPRSS6, TMTC1, TMTC4, TMX1, TMX4, TNFSF14, TNFSF18, TNFSF8, TNK2, TNRC6B, TNS1, TNS4, TOB2, TOLLIP, TOM1, TOM1L1, TOM1L2, TOMM34, TOMM40, TOP3A, TOR1A, TOR1B, TOR3A, TPD52L1, TPD52L2, TPM2, TPM3, TPM4, TPMT, TPRG1L, TRAF3, TRAIP, TRAM2, TRANK1, TRAPPC12, TRAPPC2L, TRAPPC4, TRAPPC9, TRARG1, TREM1, TRIAP1, TRIB2, TRIB3, TRIM11, TRIM44, TRIM55, TRIM9, TRIP13, TRIT1, TRMT2A, TRMT5, TRMT61A, TRPS1, TRUB2, TSEN2, TSKU, TSLIG1, TSLIG3A, TSPAN1, TSPAN12, TSPAN13, TSPAN14, TSPAN33, TSPAN4, TSPEAR, TSPO, TSPYL1, TSPYL4, TSR2, TSSK1B, TTC21B, TTC22, TTC3, TTC7B, TTC9C, TTL, TTLL11, TTLL12, TTLL4, TTYH2, TUBAL3, TUBGCP4, TUFT1, TULP3, TUT4, TUT7, TWSG1, TXNDC12, TXNIP, TXNL4B, TXNRD1, TYK2, UBA6, UBA7, UBAC2, UBASH3B, UBE2A, UBE2D2, UBE2L6, UBE2O, UBE2Q2, UBE2V1, UBE2V2, UBE2Z, UBE3A, UBE3C, UBE3D, UBE4B, UBL3, UBL4B, UBR2, UBR5, UBR7, UBTD1, UBXN2A, UBXN7, UFC1, UFD1, UGT2A3, UHRF1, ULK2, ULK3, UNC13B, UNC13D, UNC45A, UNC50, UNC5B, UPB1, UPK1B, UPK3B, URM1, USF1, USH1C, USH2A, USP11, USP12, USP20, USP22, USP28, USP3, USP33, USP40, USP5, USP54, UTP11, UTP6, VAC14, VAMP3, VAPB, VAV3, VDAC2, VGLL2, VIPAS39, VIPR1, VIPR2, VKORC1L1, VLDLR, VMA12, VMA21, VMAC, VMP1, VNN1, VOPP1, VPS11, VPS26B, VPS26C, VPS36, VPS41, VPS45, VPS4B, VPS52, VPS9D1, VSIG10, VSX1, VTA1, VWA1, VWA2, WARS1, WASF2, WASF3, WASL, WDFY4, WDR18, WDR20, WDR4, WDR45B, WFDC2, WFIKKN2, WIPI2, WIZ, WNK1, WNT16, WSB2, WWP2, WWTR1, XKR8, XRCC3, XRCC4, XYLB, YAP1, YBX3, YEATS2, YES1, YIPF2, YPEL1, YPEL5, YTHDC1, YTHDC2, YTHDF3, YWHAQ, ZAP70, ZAR1, ZBTB6, ZBTB7B, ZBTB9, ZC3H10, ZC3H15, ZC3H18, ZCCHC12, ZDHHC14, ZDHHC21, ZDHHC3, ZFAND1, ZFAND2A, ZFAND3, ZFAND4, ZFAND5, ZFP36L1, ZFX, ZFYVE21, ZFYVE27, ZFYVE9, ZGPAT, ZIC2, ZMAT2, ZMAT4, ZMYM4, ZMYND11, ZMYND19, ZNF148, ZNF19, ZNF236, ZNF274, ZNF276, ZNF292, ZNF3, ZNF304, ZNF395, ZNF45, ZNF48, ZNF512, ZNF547, ZNF592, ZNF750, ZNF75A, ZNF76, ZNF784, ZNF829, ZNRF1, ZSCAN12, ZSWIM7, ZZZ3
